Source: Rummagene, which extracts columns of genes from supplementary tables. Genes are given as human symbols even where the study used another organism, and not in the table's order.

Genes (5): C6orf47, CLIC1, GPANK1, MSH5, PRB3
Column: v1.xml-Table_8-Grouping_Onset_Event

Paper: PMC5742298
